Gene lists read by software from the paper's tables and supplementary files (Rummagene). Names were converted to human gene symbols, whatever the organism studied; row order is not kept.

Genes (12): ATP7A, ATP7B, DBT, DLAT, DLD, DLST, FDX1, GCSH, LIAS, LIPT1, MTF1, PDHA1
Column: DataSheet1.docx-0-node1
Caption: Click here for additional data file

Genes (12): ATP7B, DLAT, DLD, DLST, GCSH, GLS, LIAS, LIPT1, MTF1, PDHA1, PDHB, SLC31A1
Column: DataSheet1.docx-0-node2
Caption: Click here for additional data file

Paper: PMC9712968
